Paper: PMC4022384
Gene lists read by software from the paper's tables and supplementary files (Rummagene). Names were converted to human gene symbols, whatever the organism studied; row order is not kept.

Column: 1750-1172-9-49-S1.xls-Sheet1-Gene
Caption: Computational analysis of the sequencing data revealed a total of **1**  Additional file 1: Table S1List of all the variants identified using X-exome sequencing  Click here for file
Genes (43): DLG3, ABCD1, ARL13A, TSPYL2, CAPN6, FAM47A, PNPLA4, SERPINA7, BCORL1, USP27X, GPR101, USP9X, TENM1, ZMYM3, SUPT20HL2, PRICKLE3, SHROOM4, MXRA5, LRCH2, AR, ESX1, GSPT2, NUDT10, SYP, GATA1, PTCHD1, F8, TAF1, SLC16A2, ZBTB33, FAM47B, ERCC6L, SHROOM2, DMD, GRIA3, PLXNA3, OR13H1, COL4A5, GPRASP1, FOXO4, RAB40A, CHST7, ADGRG4
